Paper: PMC5542822
Source: Rummagene, which extracts columns of genes from supplementary tables. Genes are given as human symbols even where the study used another organism, and not in the table's order.

Column: v1.xml-Table_2-Interleukin
Genes (19): IL11, IFNL2, IL7, IL27, IL9, IL4, IL26, IL15, IL13, IL10, IL2, IL18, IL3, IL1B, IL6, IL17A, IL22, IFNL1, IL31
